Paper: PMC10916192 (part 2 of 3)
Source: Rummagene, which extracts columns of genes from supplementary tables. Genes are given as human symbols even where the study used another organism, and not in the table's order.

Column: 12967_2024_5037_MOESM5_ESM.csv--symbol
Genes (2243): RPS15A, NATD1, SCARA5, IL10RA, ZBTB3, FXYD5, NGFR, PATE2, MILR1, TAF7L, HHEX, CD44, SGSM2, DSC2, LTBP4, PI16, SLC25A45, KIAA1549L, PTGDS, ADAMTSL1, IL17RE, SYT1, SSC5D, RUMY3, ADGRL4, SYT10, ITLN2, SPARC, CTHRC1, FOXF1, PROM2, GAL3ST1, ATP5MC2, EMID1, DHRS2, TRPM4, DISP1, NRIP2, CLEC7A, ANKRD1, KCNE3, TSC22D3, SLC4A3, LRP5, ALDH1L1, HOXC13, MYZAP, TEX15, GPR87, WNT7B, AOC2, ALKAL2, ANXA10, AADAC, HS3ST3A1, H1-10, TMCC2, TMEM98, MAP4K2, SPANXB1, BMP7, CCND1, SLC16A2, RTL9, ABCA4, ERBB3, MFRP, SHF, ITGAX, PHLDA2, CCL7, HERC4, KIF15, PERM1, TNFAIP2, LDOC1, TPRG1, KCNAB3, CEACAM1, FGF9, NOXA1, B3GLCT, PDZK1IP1, DIPK1B, TGFB1, ELFN1, TTLL3, CTSS, DNAL4, TSLIG3A, C4B, CCNYL1, ITGB4, KIF17, FKBP2, NPY, LMO2, SACK1H, P2RY6, DKK3, H2AC6, CHIC1, MYOM2, KIF5C, FGF5, NCBP2AS2, FCGBP, MEGF6, SCGB2B2, COLQ, TMEM154, IFI44L, COL3A1, TMEM52B, NIBAN3, ITIH3, LDHC, SNRNP35, AK4, PSG6, IMPA1, ZNF185, CLMN, ETV5, SOX8, RAB33A, PLEKHH1, ANKRD33B, PRX, TTC9, DECR2, DNAI4, DOK3, CTDSP2, ALX3, TTC7A, AKR1C3, DNAJC6, SLC7A7, IL12RB1, CES3, LRRC61, TBC1D22A, TMEM87B, PRKCH, ZNF784, BMP2, PCBP4, PPM1E, COL7A1, ELFN2, SFMBT2, FOXL1, NCF2, CRABP2, KLHL26, GABBR2, PATJ, RPL13, KRT79, C1QTNF5, TNFSF15, COLEC12, SP5, CCDC120, CCT6B, UNC45B, SLC22A3, NLGN1, SYNE3, RASGRF2, CD177, LAMB3, SH3KBP1, NEXN, PPP1R3C, ITGA10, CYP3A7, BLOC1S1, DRC4, CD38, VAT1L, AGAP1, RHOBTB1, ARL4A, MOB3B, CASS4, SCN3A, SERPINB4, FAM227B, NR2F1, NDRG4, FAT4, PLAU, APOD, GALNT18, PLCL1, PXDNL, PROX1, MAPK15, PPOX, SLITRK2, SPATA18, TMEM233, CHST7, NEDD4, ALPP, NUP210, FBLN7, KCNK1, KCNK15, JCAD, PLAT, TNS2, SH3GL3, MET, IVL, IL24, ZNF704, AQP5, TMEM177, COL6A3, SLIT3, GJA5, TRANK1, ADCY1, CREM, GJB3, ST6GAL1, PTGIR, RRAS2, PHACTR1, NR1D1, SIRPB2, EGFL6, LY6G5C, CNTRL, SPACA9, PRRG4, PAG1, CFI, KAT5, KRTAP2-3, DRAM1, PSCA, TRPM3, HRNR, F2R, MPP7, SLC7A11, IMPG2, COQ8B, ARL14, AP1AR, MVB12B, ABCA9, IRAK2, RASGRP3, LHFPL2, C1S, YAE1, GALNT9, OAF, PLD2, RSAD2, MBTD1, FAM228A, GDF15, DMRTA1, DLL3, GDPD5, VTN, KCNJ12, MTSS2, ASPHD1, TMEM86B, SIX5, PIN4, GCK, CUZD1, TMEM255A, POLR1H, KBTBD4, MMP17, KRT19, C10orf88, SERPINB3, NRP1, BMF, SAXO2, UGT1A7, EFNA1, SERTAD4, BTC, VEGFA, CHAC2, C1orf198, PIK3R6, ANKRD50, MYCT1, APOM, HELB, LPAR1, SMPD3, AMD1, SLC7A2, TAPT1, PIGK, AREG, ESRP2, NLRP11, CLDN14, RP1L1, HIF1A, C12orf56, EPHB6, MMP15, DUSP16, KDM6B, MKNK2, ABHD14A-ACY1, OSBPL3, EGLN1, BCL2L2-PABPN1, FAM78A, PLP2, LRP2, RTKN, HSD17B8, ASTN1, VWA1, SEL1L3, G0S2, STC1, APLP2, LY96, PIK3IP1, TREX2, OTX1, SLC22A4, DCPS, PDE4C, GPR35, COL15A1, OPLAH, STK17A, MALL, PRG4, ACOX3, CDKN1A, NRROS, LURAP1L, CRB2, NPTX1, WDR90, LUM, H4C9, KRT14, RHOJ, INHBA, COBL, PTPRM, ATP1B3, SLC15A1, CPLX1, CXCL6, GTF2H4, BMERB1, CROCC, DRICH1, PTPRR, CA12, SELENBP1, MRTFB, C8orf48, BROX, PHPT1, SLC34A2, VEPH1, CFH, PPM1M, ALDH7A1, STMN3, PVALB, CDH1, HS3ST1, SH2D5, HR, CA11, CLGN, FAM20A, MAOA, TTC31, CCL26, MGAT5B, B4GALNT4, SH2D1B, TMEM38B, ST6GALNAC3, CPEB2, PHF7, AP1S3, ICAM5, TTC28, DGKI, ETS1, PMF1-BGLAP, PODNL1, TNFAIP6, NHERF2, RAB7B, TGM2, CCDC9, VWA8, TOP1MT, CTSH, FAM167B, TGFB2, KCNA4, SERPINA1, AIPL1, KBTBD11, THAP10, NKAPL, RANBP10, CHD5, MYBL2, CACNA1H, ADGRD1, MAD1L1, CGNL1, TMEM156, C21orf58, PLXNB2, EMILIN2, RGS18, KCNJ4, SLC39A8, SOWAHD, ITGBL1, ADGRG4, FZD8, NHS, CREB3L4, LRTOMT, FGF18, ZCCHC24, SCRT1, CNN1, SLC25A6, NOP53, POLD2, SLC4A11, ITPRIP, SELENOP, CACNA1G, ZNF337, NPY1R, RASSF5, MICAL1, MRPL54, ITGA1, BRINP2, CDH8, CYBRD1, KCTD12, EEF1E1, ARHGAP40, CELSR1, RANBP3L, ANG, ST14, KCNAB1, CCNH, CXCL1, AGER, YIPF5, COL5A1, ANKRD45, CLIC6, FLG, GALNT8, GGACT, RALGDS, FZD9, DNAJC4, SCN3B, RIPK3, UCP3, PRXL2A, SMAD9, RGS17, DUOX2, ITGB6, ADORA2A, PSD4, PPL, VAMP2, F3, SMAD6, FLT1, SLCO1B3, TRIM2, SOX30, KCNN4, CRYZ, RND3, ZMAT4, GEMIN8, HMGCL, MYH10, BICDL1, CPA1, RGS4, LAMA5, RTL3, RUMY4, PSG9, YPEL1, DEPDC4, ZNF627, EPOP, GNA14, APOA1, BBOF1, BCAT2, CARNS1, CIDEA, SCN9A, FEZ1, SERINC2, PDK2, RSPO3, PRR7, CBX2, DPEP3, ISY1-RAB43, BATF3, INPP1, MMP3, ARPC1B, LIG4, NSMCE1, GLB1L, LRRC17, RHOB, KCNC3, ZNF395, AMIGO3, LIMCH1, STX1A, TMEM37, AKNAD1, NKIRAS1, PTX3, CDCA7L, STK33, MMAB, UBLCP1, NLRP3, MOSPD3, ZNF219, KCNB1, SMARCA4, DRGX, PCYOX1L, ARMC9, FST, ADAMTS4, BLTP3A, SNTA1, TMEM106A, TNFRSF11B, GLRX2, CISD1, RGS12, DNAH14, ACP3, EBI3, EFS, TNFSF12-TNFSF13, HSD11B1, INHBB, VLDLR, OSBPL6, AXIN2, RAB36, COLEC10, SRCAP, TSPYL4, NEFL, BANK1, MERTK, MGAM, PTHLH, ALDH2, ZFP36, PODN, EPHA2, JAG1, ST8SIA1, BLM, UNC13B, FAM180A, CDC42EP5, CRYL1, ZNF76, DERL3, TRIM63, ZNF608, ITGB8, SOX18, MSC, DNM1, ADAMTS17, PDGFRB, ATP6V0A4, TMEM45B, TMEM132E, HPGD, SYPL1, ADORA2B, TXK, RTBDN, EPHA4, NIPSNAP1, BMAL1, IRAK3, TNNT2, ABCA6, DNAJB9, KLHL27, TAS1R3, CMPK2, SGPP2, FLRT3, IL11, BOLA3, DPYSL5, UNC119, ACTG2, PDGFD, TRPV3, CFAP45, MAGED1, LYRM1, FAM117B, ECHDC3, ZNF696, MITF, DNAH2, ASMTL, PIK3CG, GSTZ1, HDAC5, TPBG, CLIC5, CCK, PRKAG2, AMOTL2, SEC31B, PTPRB, STEAP1B, FARP2, CORO7, GAS1, IFFO2, TMT1A, SLC16A12, PPME1, CXCL3, XYLT1, COL8A1, TRIM69, VEGFC, PHEX, NDUFA1, CFB, PYROXD2, DUS3L, KCNG1, SIGLEC10, RGS9BP, ESM1, EFNB2, TMEM161A, GASK1B, TRPC1, CLK2, ALDH3B1, DPYD, SHTN1, RFPL4A, TIMP4, GATA5, GBP5, IL31RA, DUSP10, DENND11, DAAM2, DOCK4, EMILIN3, CDS1, ANXA8L1, ZNF23, RHBDL3, MICA, HECW2, SOX9, TYRP1, LY6G5B, ACACB, SMTNL1, LRCH2, GRIP1, NTRK1, AK9, PGM2L1, ELAPOR2, ITLN1, LSM1, LSP1, GON7, RRH, GRB7, SRPX2, TNFRSF1B, LAT, EBLN2, MACROD1, SFRP1, IL15RA, ZFP57, NEK7, OSTF1, IFI27L2, CPB1, POU2F3, HSD17B4, NISCH, EHD3, JUP, FNDC1, AK6, INKA1, FBXO47, EVPL, B3GNT7, TCEAL2, TMEM200A, FAM13C, SIGLEC9, ERAP2, FBXO27, CYSLTR2, CLDN1, RGS22, KCNJ15, TGFA, SH2B2, DDIT4L, KIRREL2, R3HDM4, HMCN1, RPL13A, AQP6, TDO2, MRO, MMP14, PDCD4, SYT14, IFI30, FAM110C, SPX, PAMR1, BSCL2, GALR2, PINK1, COL1A1, FAM171A2, ABTB1, SPTBN5, MMEL1, SMO, E2F2, PLEKHA7, PSD3, TFAP4, IFNE, AOX1, MARCHF4, APOL4, C14orf93, NR4A3, HTATIP2, KCNC4, HNRNPA1, STX3, MAP3K6, ARHGAP33, FBXO6, SMOC2, INMT, HTR7, NFATC4, AXL, ARNT2, ANO9, C6orf132, KLK11, NAPRT, RFLNB, NUMA1, TLL1, HOXC8, PRNP, SUSD4, DENND6B, PDE5A, QPCT, GGT7, SERP2, PPDPF, IER5L, WTIP, IL15, CNEP1R1, TMEM236, PTCHD4, SHPK, KLRC2, RUMY1, KRTCAP3, C8orf82, GCNT4, IGFN1, EEF1G, TACR2, DUSP11, CHST1, CD58, CMKLR2, KIAA0408, LRRN2, ANKRD13B, TUBA4A, PIGR, DNER, DTX4, C1QL1, SLC40A1, RPS10-NUDT3, FUNDC1, PTN, DIRAS3, PLEKHA3, ZMYND10, PPP2R2B, LRP8, TMEM92, FGF1, PLTP, IGSF9, SPTAN1, PXN, GSTM1, CADM3, FBXL22, BEND6, MAP2K3, MANEA, RAB27B, P4HA3, FLG2, LRG1, HOGA1, OLFML3, SLC6A15, CACNG7, TMEM47, DIO2, MST1, VSTM2L, EGR1, GRIA1, PAK6, ASS1, ZC3H7B, TECRL, CAMK2A, MFAP3L, FJX1, TNFAIP3, UCN2, ACY1, DCN, LSM7, KIAA1614, ANTXR2, NREP, EVI2B, ASPN, EPGN, MEGF10, UPK3B, FIGN, MSANTD3, ATP1B1, CDON, RORC, BACC1, LPAR3, FAM47E-STBD1, IQGAP2, LIN28A, PLA2G6, HOXB9, INSR, SMOX, FXYD2, SNCAIP, COL8A2, SLCO2B1, SHISAL1, FRRS1L, LRRC25, CPEB4, LRRC2, GCHFR, ACKR4, AGPAT5, FHL2, SPIN4, GFPT1, C1QTNF9B, PRRX2, FBXW9, ACVR1C, EEIG1, KMT5C, PLVAP, OLFM1, MAP3K7CL, CDK8, GRIP2, HSPH1, PID1, POLR2A, PAN2, LIMA1, SLPI, HHIPL2, SLC22A23, TNFSF13B, RNF123, DSTN, SLC45A3, MYH15, PI3, CA14, SLC6A16, AKR1C1, ACAD10, SVIP, TDRD10, SMIM3, TMEM158, GYG2, SNAI2, NSG1, TRIM29, HTR2B, GREM1, CMTM7, SSBP2, CCIN, ARG2, ANKRD33, WDPCP, PEG3, CEBPD, NEBL, MYO5C, TEKT2, CD226, DKK1, H3C14, EXOC3L2, PKHD1L1, ZSCAN20, FN3K, TM7SF2, MICALL1, MGLL, LIMS2, CYP24A1, SEC14L6, DLK2, ERG, LIG1, CSF3R, KCNH3, MSH4, DOK5, SGCD, UNC5B, ZNF740, DNMT3B, RGMB, BMPER, MYCN, ARHGAP20, TLR1, PLCL2, ALS2CL, PACSIN3, TMEM107, PLCXD3, CTAGE8, SYN3, C11orf52, PCED1B, CTXN1, DACT1, MCOLN2, C19orf38, TSPAN18, LRIG1, IL36RN, CGN, TENT5B, EDA2R, PPFIA4, WDR31, ANGPTL4, UBASH3B, RFPL4B, GPR39, NKX3-1, EEF2, PRSS3, DNAJB4, PWWP3B, KLF13, ITGA2, GREB1L, BCAR3, ADAMTS15, SLC22A2, RAB11FIP4, MAP4, ALK, SORCS2, IL7R, PROS1, GEM, FAM47E, TGFBR3, CTIF, USP43, SLC9A7, COL18A1, CCDC61, CCDC159, VNN2, PRRT2, HES7, IFT172, MYOF, GPR162, CHST2, ENGASE, PCDHAC2, PCOLCE, PAQR3, MICB, TMPRSS3, CRELD1, COL5A2, HEPH, ANK3, IL3RA, ALDH8A1, BDNF, BDKRB1, FZD3, NTM, CDH4, MLLT6, NUCB2, R3HCC1, JAM2, ARC, C9orf43, FGFR3, CORO6, SBSPON, TTC39B, SERTM1, PTP4A1, HPCAL1, FLI1, ADAM12, LRRC1, BCHE, SELL, DHTKD1, MAF, PLEKHG2, DUSP1, H2AC11, IGSF23, OVCH2, MORN3, FNDC4, MYL9, ELOVL4, FGFBP1, ADAM19, RHOF, CD83, DOP1B, DCBLD2, NT5C3A, PPARG, MLXIP, PAQR9, IFT43, NEURL1, SLC38A3, TRNP1, ULBP2, PYURF, KNDC1, FAM228B, ACSL5, RAB42, CYP27B1, DMBT1, LMNB2, EZH1, SVEP1, TRPV2, ADGRE1, APOC1, ADGRG1, GJD3, AMY2B, CLDN16, GLS, NYAP1, MMP9, FAXDC2, COL4A2, CRIP1, DNAH3, RGS7, TBC1D4, FLOT2, TPH1, SRPX, ALKBH7, SUCNR1, SOX7, ARHGEF17, SLC6A12, CLIP3, PLCD1, GIPC3, NEFM, KIF5A, SLAMF7, GDPD3, OTULINL, STON1, CFAP20DC, SH3BP2, KRT71, PTPRN, ANO5, IFT88, ZNF503, RXRA, CD68, VWA5A, CACNA1I, PDCD1LG2, AMIGO2, AGTR1, ACTC1, RXRB, GPER1, GSG1, PIANP, PAPLN, PITX1, PLXDC1, HTR1D, BICC1, ARHGDIB, SCAND3, TSPAN13, FBXO25, PLEK2, PIH1D1, CBLN2, CASTOR2, EIF1AY, OSCAR, NRXN3, NEIL1, PDE1C, CELF5, HMOX1, LPXN, CLEC11A, CTH, SALL2, CD99L2, WIPI1, GJB2, BACH2, RNF32, FKBP10, EFNB3, PGF, DOCK1, SLCO2A1, CD59, ENG, ELK3, EDIL3, KIZ, TMED7, SBDS, MYO1C, PTPRZ1, TMIE, NPTXR, SPN, GLP2R, GRAMD2B, CHORDC1, MCTP2, ANGPT2, CD302, KCNQ3, TESC, OSBPL5, ABRACL, KCNA6, LETM2, TMEM267, SHISA3, RBP7, FZD7, SHOC1, DIS3L2, MXD4, LSAMP, COL13A1, HS3ST3B1, NRIP1, RFC1, ARHGEF5, HP, FIBCD1, CDKN1C, ANO8, ARHGAP8, BLID, RIMS1, P3H1, COL17A1, SPMIP5, PVRIG, LGALS9, LARP6, RBM3, FBXO2, RPL3, KCND3, FOXO6, BBS1, DLX4, DUSP4, SYBU, ABAT, CPT2, MRPS6, IDO1, CACNA2D3, CSF3, GPR4, GPC6, FOSL1, IGDCC4, DYSF, NRG1, KLK7, POPDC1, KPNA4, HPCAL4, ARHGEF35, MAPT, LAMC2, NAV3, SPON1, DHRS7, MPP4, SERPINB9, EPS8L2, CCN4, H3C6, SULT1A2, SARS2, MVD, IFT140, WNT5B, XDH, SCD5, SSTR1, POU2F2, CSDC2, SYNPO2L, CDYL2, F2RL1, H4C14, ASPG, IGFBP7, RAC2, PIGZ, ABCG2, KIAA0513, IGFBP4, COCH, RET, F12, TIGD1, H4C15, SACK1E, IQSEC1, NOTCH3, NDRG1, KAZALD1, RALGPS1, FOXD4L1, SYT12, BCKDHA, RCAN1, SCG2, RAB11FIP3, DNPH1, ENTREP1, ASAP3, SMARCC2, SSTR2, KRT38, CDA, L3MBTL1, SLIT2, SYT17, DBP, DNAAF5, CD33, CCDC8, SLC38A2, CA9, NOG, ATP12A, CERS1, OLFML1, BAIAP2L2, CAPN5, H1-0, PIK3R1, ERBB2, GARNL3, ABLIM1, TIMP3, CHRM2, INKA2, PARD3B, RAB17, AMIGO1, RGS5, KRT81, IL1B, INPP5J, ANXA8, GATM, HOXB8, MID2, SFR1, FOSB, ASAH1, ADCYAP1, UPP1, H6PD, TOX, PSG8, SEPTIN8, TIMP1, C1RL, ODF2, TMEM151A, BTBD10, CLDN23, CPA3, LIN7A, NPHS1, CD70, PFDN6, ACSBG1, KITLG, TMCO6, TAS2R19, CTSF, DNAH1, USP30, CUX1, KLK5, BET1, ZMAT1, ALDH1A3, GSDMC, GNAZ, CBX7, ECE2, NRARP, HSD17B6, EXTL3, PLGRKT, LYSMD2, PALM, KLK8, NOTUM, LRIT3, ATP11C, GIGYF1, SPTB, GLIPR1, UNC5D, PAQR5, TUBA1A, PKLR, PAPPA2, CHD3, DOCK10, RRAGD, SEMA7A, TMEM26, SNCG, PIK3AP1, ADAMTSL3, PFKL, SNX16, RIN1, ULBP1, GCNA, SLC2A12, NXPE4, KLHDC7B, PCSK1, TSPYL2, CCER2, CTDSP1, ABLIM3, PEAR1, INSYN2B, SOX5, KCNK6, IFNL4, GFI1, DSC3, TNFSF8, DUSP6, ARNT, ADAM11, MLPH, AQP2, JUNB, PCSK5, LMO7, EGF, ATP7B, ADAM32, SMTNL2, TSPAN14, CD82, ABI3, VGF, KCNJ2, ADAP1, GSTM2, EPB41L4A, TRPM1, SEMA6D, SBK1, SNX22, ACVR2B, LIPG, AIF1L, TMX3, PLPP3, MYO18A, UTP15, PSPH, LCP1, CSMD3, FABP5, MINAR1, DLGAP1, LRMDA, SHC3, PHLDA1, RGS9, MAP1B, CCR4, TMEM41A, MBD6, SLC1A7, CALB1, SMARCC1, LYPD3, RUNX1T1, DDX60L, ALDH1A2, TNC, NYNRIN, TSPOAP1, CSTA, KRCC1, INA, DIAPH3, AGFG2, NKAIN2, PPARGC1B, ELF3, MTCL2, MYBL1, BLZF1, TVP23C, DUSP19, TFPI, SSBP3, CRIP2, PCSK1N, ADAMTSL2, TMTC1, KLHDC1, ZC3H11D, C4A, SSR3, TENT5A, NRIP3, ECHDC2, HSD3B1, TET1, CACNG4, KLK10, ACRBP, MXD3, CYP4F3, PNO1, H3C15, CCRL2, CRHR1, KLHL24, HMGA1, AQP3, ZNF16, RAB40B, SH3GLB2, SNAPC1, GPAT3, MMP23B, C1R, ITPRID2, DNMT3A, SIRPB1, LRIF1, SEC14L4, PLAUR, EREG, PDGFB, LY6G6C, MGAT4C, SMARCD3, MYO15B, TMEM51, ABTB3, TGIF2, TENM2, PROKR1, TCF7, PCDH1, C2orf81, MAOB, LIF, PRKCZ, TSPAN5, SLC18A3, CDK17, ST3GAL3, SLC5A3, MYL7, H2BC12, GCH1, FOXO4, SLC38A4, BCL7A, NPR3, EVA1A, GPR160, IL4R, PAX8, TMEM121B, SPOCK1, MMP16, ARHGDIG, LOXL3, RAB9B, PDIA2, IL17D, TNFRSF11A, NTRK3, IGF2, SKP2, SLC35F3, USP18, TMEM217, ADGRA2, LYAR, PYM1, CNNM1, MED12L, RELL2, RALA, KCTD11, DAGLA, TRPV6, SEPTIN5, PCDH10, AVPI1, CADM4, ISG20, GAREM1, NDUFAF5, PRSS8, SLC17A5, TNFSF4, GHR, PPFIBP2, OBSCN, FGF2, ST3GAL6, APLP1, EBF4, XKR3, PPAN-P2RY11, MSMO1, GOLT1B, CFAP119, B3GNT5, KCNAB2, PMAIP1, FNTB, ARHGAP42, HOMER1, GPX7, NPTX2, CEP164, TMEM256, FAM229A, PDGFRL, PCBP3, SIK1, ADAMTS10, STRIP2, H2BC5, TRIML2, OLFML2B, VIP, CALHM1, CCDC24, TAF13, LAMA2, PLEKHG3, ZC3H12C, MEST, CHST11, ENPP2, FLVCR2, TRIL, DIRAS1, TLCD2, PCDH17, RSPO1, PTPRQ, CRIP3, CYP3A7-CYP3A51P, SIGLEC15, TMC6, CXCL8, ANGPTL2, SEMA3E, SCAPER, TNFRSF8, GRIK2, RAC3, CHGA, HMGA2, NT5E, AQP11, ZFP37, CAV1, SIX3, TMEM240, MDFIC, GPC3, GYPC, JMJD7-PLA2G4B, ADRB2, FCRLB, AP1S2, MMP24, FAM209B, NPC1, ASB9, SLC5A2, GLI1, KASH5, NIPAL1, BCL9, SUSD5, EFNB1, SLC19A2, MGAT3, ROR2, LIFR, MAP1LC3A, SHISA2, SPRYD7, LRRC15, IL1RN, IGFBP5, TMOD2, GFRA3, SPRN, HIBADH, GSTP1, ZCCHC3, IL32, MYB, CYP39A1, PLSCR4, CEBPA, KCNK7, ZNF112, LOXL2, CDH13, GARRE1, GRAMD1B, LRRC19, C17orf67, TBC1D25, SLC45A4, PTPN13, CPXM1, MBOAT7, TMEM8B, CCDC102A, ALDH5A1, STARD8, ING4, FAIM2, ARPIN, THEM4, NMNAT2, SLC43A2, FGF7, SORBS2, PBX3, MKX, ABLIM2, PSG2, NDUFAF4, ZNF850, TNK1, LGALS1, CCDC80, ARTN, TCAF1, MECR, DMTN, KCNK3, PNP, AUH, ALG12, POLB, EAPP, MAJIN, B4GALT6, CYP11A1, IQCC, ZNF114, BTK, FIS1, NAV1, FGFR1OP2, SNX32, CRHBP, MAFB, SPP1, SLC35D3, DOC2B, NECAB3, RPL11, BPIFA2, SOX4, ITIH5, NRBP2, GXYLT2, EXT2, LAG3, ZNF333, SLC35G2, TACSTD2, RAB26, AKR1B1, LY75-CD302, SMIM24, CEP15, LLGL2, APBA1, RFK, THRB, STARD9, KLHL3, DLGAP3, ILDR2, STX1B, RRAD, BCL7C, FAM241A, KCNMB4, ANKRD65, UPK1A, IL33, PGAM4, WNT10A, CTAGE4, GPSM3, PLXNC1, GBP3, CELF2, TBC1D8, CHURC1-FNTB, PRAG1, RUNX3, BFSP1, AFF3, PARP1, DPP10, PSG1, RGS20, CALML4, PTGS1, NCEH1, ZNF543, NAV2, MAL2, P2RX3, NETO1, GAS2, PTGES, GKN1, CDKL3, MECOM, TET3, RRM2, B4GALT5, TMIGD3, SPOCD1, SULT1A1, GNG7, SAMD3, ISM1, CLEC2B, CTNNBIP1, KCTD16, PSG5, ICOSLG, NAB2, ROGDI, RNF207, FAM163A, FGFR2, ZNF215, CPNE2, NT5C, LYPD5, GAA, PALD1, EMX1, SPRED3, NUDT6, CEP68, RASD2, ITGAE, MT1H, LY6K, ACTL10, TDRKH, PRRX1, FBXO39, LHPP, FMOD, CDH12, PTPN20, FANCA, KRABD2, LIPH, RARB, ARHGEF10L, NACAD, C1QL2, TIPARP, FOS, CCDC85B, RPL17-C18orf32, POLR1E, WWC2, GALNT12, LEPR, KCNIP1, ITPA, PDE3A, TFCP2L1, MMP11, KHDRBS3, MAP3K1, ATP9A, WNT2B, ANKRD44, IL4I1, NHERF4, ICAM2, PIF1, USP6, MGAT5, PECR, AKAP3, MME, ZBED1, GNA15, SAT2, NUDT1, LIPA, KCNK2, TSTD1, PLXNB1, TMEM243, SPATA31H1, KCMF1, ACSS1, IGFBP6, DNALI1, C3AR1, ITGA6, VDR, ZNF497, PRSS35, SEZ6L2, KLHL4, SOX12, C3, CYP1A1, SEMA4G, HTRA1, CYP2J2, ARHGAP31, FGF14, PARP11, WDR86, TNS3, C9orf40, TPBGL, H2AC20, TMEM255B, GZMM, SLC30A2, MMP10, MMP1, AK5, PLCZ1, HRH1, FAM43A, RTN4, CIMAP1B, MYPN, SRM, CPM, ADAM8, H2BC15, TMEM33, SLAMF9, S100A2, KIF26A, SERPINE2, CCDC57, MT1G, ROBO4, L3HYPDH, CNTF, TRIM55, WNK3, USP20, IFT122, ULK1, DOCK11, GIMAP2, SLC22A1, ETFB, SLC19A3, PDE2A, CCDC169, MOV10L1, TNS4, HAUS5, RAET1G, ADM, CCDC149, CCDC3, LCNL1, ARSK, TMEM171, SLC4A8, IL1A, BTG2, LONRF3, LRP12, BCAS3, ZBTB5, TLR4, ZBTB38, CLEC18B, CDK6, KCNN3, CD101, HSPA12B, DEPP1, CYTH2, EFR3B, CRACDL, CMYA5, SYTL2, TBX1, SOCS3, ME1, SH3BP5, ERFE, TNFSF10, TLCD4, NMRK1, CYP27C1, TNFSF9, TYMP, CAT, ACOT11, LBH, SHC4, ARL14EPL, VMAC, CD34, DGKE, RDH13, H2BC11, COL9A3, ZHX1, HSPB7, TSNARE1, PDK1, H3C4, CAND2, CD274, ALCAM, KAZN, BMP4, GSDMD, MSI1, CALB2, WDR72, GRIN1, KDR, CORO2B, SPOCK2, IFIH1, TOMM34, FRMD5, MCRIP1, NADK2, ATF7IP2, TEAD3, ARHGAP19, HLF, CLEC4M, TGIF1, DGKG, COL5A3, SPHK1, ITGA11, H3C8, CYGB, ADAMTS6, MLKL, FABP3, CHPT1, CDH3, SSH3, PEX11G, CYP17A1, RCAN2, DNASE1L2, HYPK, CXCR6, IL33R, HOMEZ, SYTL3, S1PR3, NEK8, PGAP3, NECTIN3, FAM43B, PSG4, CCNG2, TUSC3, SNPH, ANK1, H3C2, FBN2, COXFA4L3, GPX3, OMG, KREMEN1, LAMP3, KAT6B, APBB1IP, EMC7, GAP43, PTGFR, ACKR1, HCN2, PDE10A, CDCP1, OSGIN1, ECSCR, S100A4, DENND2D, H4C8, LYST, SLCO4A1, SLC17A7, ANO2, ATAT1, CYP4B1, SAA2, LRRC73, DOK7, RUMY2, ARHGEF9, IFRD1, PTS, DNAJC22, P2RY8, KBTBD8, RIPOR2, EVI2A, ANKRD7, RGS11, CRTAC1, RERG, ADAM33, MYO1D, F13B, ULK2, SLITRK4, DUSP5, MEX3A, TNFRSF10D, MTRES1, DACT2, YPEL3, PPP1R3F, SARM1, MSANTD3-TMEFF1, ITPKB, SLC13A5, ZNRF3, NME3, SHE, AWAT2, ASPHD2, OR2AT4, MMP12, IL12A, ASPNAT, SAA1, SERPINE1, TNFRSF19, MOSPD1, S100A3, LSM14B, AMPD3, GPC1, EVL, ANPEP, B3GNT3, TIE1, SPRY1, ZNF599, AQP1, RAB11FIP1, PRDM8, MICU3, SMPD2, USP2, THBS1, RNASE1, NPNT, AURKA, ADAMTS2, LRRC75A, BAHCC1, STS, COQ10B, TRABD2A, MTRFR, ADPRH, CCL2, STARD13, CALCOCO1

Column: 12967_2024_5037_MOESM7_ESM.csv--GREAT_version_4_0_4
Genes (1045): PERP, DAGLA, SCG3, FOXJ2, ARHGAP31, TSEN2, NEFL, CAMK1D, CD53, UBE2F, DDX60L, CLEC2D, PDE5A, CHST2, TSPAN5, KCNJ1, NEURL1, OLFM1, VEGFC, GABARAPL1, BDNF, POFUT2, HSPA2, ADPRH, TENT5C, ZRSR2, BMPER, EXT2, RPL37A, FCMR, ADORA2A, SLC38A1, TYRP1, MMP3, PYURF, CCDC12, PTGER3, SRR, RACGAP1, COX20, CCDC88A, FBXW7, NAB1, ZDHHC6, FASLG, LAMP3, RASSF5, KALRN, FLI1, TMEM45B, DNAJA1, MKLN1, CLEC3B, FMN1, MAP3K13, HIC1, ZBTB38, CNEP1R1, C3AR1, COA1, CLXN, COL21A1, ANKRD50, SLN, AQP1, CYP1A1, NRIP1, ITGA6, SLC6A12, EPHA4, MAFB, ODAD2, PABPC1L, CHLSN, TNFSF4, TMEM161B, ACAA2, RAC2, CDH2, DNER, PCGF6, PSMA6, RGS4, KCTD12, ATG4A, PCNX1, SLX9, TGM2, TMEM268, BLID, DCAF13, POLE4, TSLIG2, RARB, SACK1A, ALCAM, SAR1B, INO80D, CDK8, H2AC6, CALCRL, PIK3AP1, MYOT, AVPI1, VEGFA, TNFRSF10C, RDX, CHSY3, ZNF138, SUCNR1, NAV2, GLS, GPR4, EXT1, P4HA3, GPR176, MSMO1, DOCK2, DNMBP, CYP4F2, SAMD4A, MOCS2, SMU1, MRPL44, ASAH1, PLAU, CTSS, CCDC86, NFKBIA, POMC, TIMP3, SAMSN1, FGF2, NCK1, RAB21, FOXF1, RBMXL3, PKD2L2, HHLA2, THSD4, RFWD3, POLB, IFNE, TMX3, GBE1, DCBLD2, MPDZ, PCDH18, OLFML2B, OLR1, NEBL, NEK7, TSPAN13, ELK3, GNA14, HECA, MICOS10, SLC25A30, WARS2, KIAA1549L, PDK1, TMEM154, RXFP2, MTRF1L, CUL3, LAMA1, SOHLH2, DRAM1, IMMP2L, MEIS2, RRBP1, MGLL, PTPRB, AVEN, GTF2A2, NEFM, TNFAIP3, CHST7, NRF1, HRH1, ST6GAL1, PRKCQ, IFI30, KITLG, CD46, SH3PXD2A, PLAC1, SUCO, MBNL2, LYN, FER1L6, IL15, ARID2, RPS6KL1, SLC30A9, TLN2, CD70, CEP44, ANXA10, GPR87, SLC38A2, HINT1, MTHFSD, ITGB1, EREG, CH25H, NELFA, TBX3, COQ10B, RIF1, SH3KBP1, ARHGAP28, HAO2, GRIP2, CD34, MYPN, PDE6H, SIGLEC11, KCNE2, FAM24B, P2RY14, OSBPL6, ATXN3L, SYNJ2, TTR, SMIM3, MCF2, ANKDD1A, SLC22A5, GNG4, CXCL8, RSAD2, SLC35F3, ACSL5, GFPT1, ADAMTS9, UMPS, SPATS1, MSR1, PDCD1LG2, CALM3, OLIG3, CD44, ADGRB2, JADE1, KCNC4, PPP1R3F, RPS20, MMP16, FAABTP, IL18R1, SCOC, CAPZA2, TNFRSF10D, PLAT, PCOLCE2, MCTP2, SPOCK3, FBXO15, SAP25, CAPSL, GLCE, PTX3, TSC22D1, PI4K2A, SPRTN, C1orf185, GNG12, FRMD4A, NETO1, SDC1, IFI44, TRIM69, HAPLN1, TENM2, BDKRB1, BET1, SPRY4, VAV3, SLX4IP, ISG20, PRND, NPSR1, NOA1, PCSK2, RAB44, SMAD5, SYT7, SLIT2, ANTXR2, TLL1, ATP1A1, NAV1, PLPP3, SELL, NUDT6, PLAUR, KIF23, CDKN1A, DCTD, KHDRBS3, ADAM12, TAF4, ADAM19, TMEM51, FBLN7, ALX4, COL6A3, POFUT3, SERPINE2, SMYD2, NRP1, ATP11C, TMEM163, ADIRF, GBP3, DPYS, TMEM41A, NUFIP1, DOP1B, EIF2D, AP1S3, RPRD1A, EVA1A, IFI44L, BPNT2, CDNF, C11orf91, ZNF619, TRAPPC10, LPAR3, S1PR3, LIMA1, PVR, TUSC3, DKK3, IL1B, SLC20A1, ITGA11, SLC1A2, LONRF3, PRPS1, GK3, SORL1, DSTN, GEM, NT5E, MRPL16, ANO6, OSBPL3, SLC7A11, XRCC5, GK2, AKAP13, STOM, PRKAG2, TMEM39A, CLEC7A, LMO7, CD38, MET, RC3H2, RAP2A, CDH12, B4GALT5, RBM15, S100Z, INS-IGF2, HIVEP3, TGFBR3, SLC39A11, RET, TNFRSF19, GLIPR1, GDAP2, SFMBT2, BLOC1S5, TRPC1, TRIM25, ITPRID2, PIGK, TRIM26, PNP, C1QTNF7, SETD6, LRRC49, CRNN, CD58, SNX14, RNASE10, RASGEF1C, CCND1, H2BC11, JPH1, CDK17, CDKN2C, CADM4, HDAC4, KIAA1586, SBK2, KIF17, COL18A1, IGFBP7, TSLIG3A, PTGFR, LIPG, SLC38A4, TNFRSF11B, PRTG, TAF13, SNAP91, SOX9, IL12A, PSD4, FBXO5, IFNK, CEACAM16, NAV3, ASB3, PPP1R3C, ARHGAP42, PDGFRL, DEPDC7, ZNF473, EDC3, RGS5, ERC1, CORO2B, RARRES2, CLEC3A, FGF20, TMEM26, DNAH6, TMEM156, ARMC9, ABI3, PCM1, DUSP4, ARHGAP20, DDX60, SCAF11, ABCC2, ROPN1B, ITPRIP, NR2F2, MMADHC, EMC7, SLC35F2, TMEM120B, FLG2, SLC22A4, CLEC1A, TBC1D21, TIFA, PCSK5, BCAR3, EFR3B, ADHFE1, SETD2, SRPX2, REPS1, CLNK, SYN2, COL4A6, RHOF, CTH, VAT1L, RASGRP3, DYSF, PAX8, IQSEC3, NOTUM, AOX1, UPB1, PGM3, CHAC2, IFIH1, ADGRG3, RAP1GDS1, RFLNB, CNNM1, RHOBTB1, PRKRA, HTR7, OPA3, SSC5D, MPHOSPH9, SLC6A6, PAQR5, BEND6, TNFSF8, GRAMD2B, SPOCD1, SCML1, EPHX3, HECTD2, MED10, RNF144A, LIN7C, FAM222B, TFPI2, NPTX2, COX18, PLA1A, TMEM106A, TATDN2, AP1AR, CEACAM19, PANX2, PAPOLG, MOSPD1, PDLIM7, AHI1, B3GLCT, GAGE12C, USP47, EDEM3, TPBGL, HTR2B, ZNF804A, NEDD4, PELO, PTGIS, ANP32A, LIPA, IL24, RGS20, CXCL6, CKMT2, TGFBR2, EGLN1, PDCL, NRG1, FABP2, TPM1, EFHD2, ZNF420, BCL3, EDN2, NTSR1, SLC35G2, PHOSPHO1, LRP2BP, GPR150, DGKI, OSTC, TGFBI, KL, CYP26B1, SELP, MED13L, C3, SYN3, SDR16C5, ATF6, LRRC17, SLC46A3, F2R, ZCCHC12, ACTR3C, INA, LOXL2, RERG, SYTL4, MYO7A, MPL, BMP3, STARD13, MEDAG, IFRD1, TNC, AADAC, BRD4, DESI2, PHLDA1, HORMAD1, GSN, ALDH7A1, DUSP1, AQP6, FNBP1L, SMOX, MICB, MTUS1, SFRP1, CALM1, ETS1, STK17A, ATP1B1, PELI2, LTO1, CCN4, PPME1, B4GALT2, CAV2, MLKL, ATP8A2, OTULIN, WWC1, PWP1, TNFSF15, PRNP, SLC5A3, DIRAS3, H4C8, IGF2R, PODN, PENK, MICALL1, TMEM65, TNFSF14, NAT2, NR2E3, EVI2B, HHIPL2, CRTAM, HERC3, LRRK1, STAT1, CDA, CALCR, MAP3K15, MMP1, RASA2, MCCD1, PWP2, PIK3R1, WDR47, NCBP2L, ME1, TSPAN18, ATG7, ACAN, MAP1B, EPGN, C4orf33, LAMC2, COL1A2, MYOF, DOCK10, RPL34, CCDC24, PRDM8, GREM1, TMEM33, SLC30A5, LRIF1, SLC25A37, ZNF22, IL36G, HLX, SPHKAP, MORC3, PPP1R26, RFC1, PSD3, FABP12, LYST, ITGA2, HSPH1, WDR19, RADX, GOT1, TRIO, H2AZ1, MME, SIPA1L1, MYCT1, CTHRC1, ZNF322, SYT16, CDCP1, ATP6V1G3, CPEB4, SCP2, ARL4D, ZHX1, SCG2, SPCS3, LAPTM4A, CDC42EP3, PPP1R1C, MTIF2, DUSP6, SPOCK1, C22orf23, FAP, BOD1L1, BLZF1, TWIST2, HSPE1, SYTL5, DCT, ABCD3, HNRNPUL1, KLF9, IL33R, LY96, TSPAN14, CDC7, FAM114A1, ENPP2, MGAT5, CRABP2, KTN1, KCNMB4, ZMAT4, KPNA3, AMD1, TFDP2, WASF3, SEMA3C, MYADML2, ATE1, PDE8A, NIPAL4, PRSS35, RAB27B, BTBD10, R3HCC1, SNAI2, TGFB1, N4BP2L2, SLC9A9, TRABD2A, TXK, IL7R, JAG1, TOMM34, ARSK, ZFP42, RPL39L, DUSP5, FANK1, GHRHR, PID1, TMEM87B, DOK5, FGF1, KCNJ5, CBLB, B4GALT6, MRPS27, OPN5, F2RL1, DST, FDX1, PWWP3B, TRAF4, NKX3-1, TTC7B, RPL14, ERP27, AP3M2, QPCT, HEG1, NSMCE4A, GHSR, RHOJ, GPER1, COPS8, TOP2B, CENPF, PTGIR, VCL, PTGES, RHEB, PRRG4, SHC3, SMC3, CCNH, CHRM2, TNFSF10, SERPINE1, CCBE1, CCDC68, SLC22A1, C1orf21, BFSP1, TIMP4, INS, MYO16, SCAMP1, TNFSF18, UACA, NRP2, SCLY, PODXL, RNASEH2B, FHL2, TMEM130, PRRX2, IGFL2, NMNAT2, ESM1, NDRG1, VEPH1, LARP6, SRPX, GLI3, UBASH3B, BMAL1, STRIP2, SPRYD7, AGFG2, PHF3, SNAPC1, LSMEM1, AP1S2, CCNL1, PACRGL, PTPN14, VPS13D, MINDY4, IGFBP2, OGFRL1, SLC39A6, NCEH1, PINK1, CYP27B1, HIF1A, TPT1, H1-4, SIRT1, OR10H1, MPP7, BRCA2, HTRA1, SHISA2, TMTC3, FOXI1, LIAT1, RPRD1B, ANKRD17, FBH1, SPG21, ADGB, BMP2, TBC1D22A, ST14, IKBKB, ASAP1, ST3GAL6, GADL1, IRF8, LMAN1, TRPC7, DPH6, SYT1, LARP1B, PTGDR2, NSG2, RIMS1, MPV17L2, SERAC1, FBXL14, RND3, KIF13B, NUP35, ZNF114, NTRK3, KRR1, CERS5, DGKE, RIC1, TMEM38B, MLLT10, KLHL4, EQTN, CYP26A1, BCL11A, MCCC1, ZC3H12C, GCH1, NT5DC4, RBMXL1, TM9SF3, FEM1B, OSTF1, VIP, INHBA, NME7, DBX1, STX3, FAM9C, PRICKLE2, CPEB2, WASHC3, TACR1, FAM24A, GNAT3, SCHIP1, NIPAL1, GAP43, LRP12, SSTR3, OR5B21, ATP1B3, MYH15, OMG, B3GNT7, GCNT3, GSKIP, POMP, KCNK1, DIO2, BZW1, PSMD1, ANTXR1, DOCK4, TNFAIP6, EFNB2, CSGALNACT2, TRIM39, CDK2AP1, PRMT3, SLC9A7, TRPM3, SSX2IP, GSTO2, SLCO2B1, IRGM, SNX18, NES, NTNG1, ZNF585A, CDH4, KCNE4, HAND2, HSBP1, LHFPL2, STRIT1, TMEM174, HK2, TRIML2, FGF5, TENT5A, FTL, PTCHD4, LPXN, ABTB3, ZNF574, HERC4, FGFBP1, APLP2, HEATR3, TIE1, NEURL1B, CLGN, CCDC97, SNX25, ABTB1, TENM3, HS3ST1, GSDME, IL13RA2, IGFBP5, PGF, DMBT1, CYRIB, NSD2, ST6GALNAC5, IL1A, TCEA1, KIF18A, CAV1, MAPK9, POU2F2, TMOD2, TERB2, TENT5B, TNFRSF1B, ARHGAP40, MYB, KCNRG, IGFL1, TFPI, DUSP10, PTN, CMPK2, ICE1, SSTR1, NID1, ADRA1D, TMEM171, RNF217, FAM241A, PPARG, F3, STXBP5, ODAD1, TMEM63B, EDIL3, ADARB1, TP53I11, KCNE1, CEACAM1, GPHB5, CDH11, PGRMC2, SMLR1, AP1S1, TMEM200A, NBL1, VPS13A, IL37, TYW3, NFRKB, MYBL1, LRRC53, IPO9, JADE2, SLC12A8, LSAMP, CXCL17, AGR2, RASGRF2, CCDC181, TNFSF9, CCDC3, MOV10L1, GTF3C6, ZNF107, THBS1, LIPH, KCNK2, RGS17, IL15RA, DDIT4L, SEMA5A, CDH17, MMP10, SPART, ATOH7, RCAN1, TNFSF13B, IMPA1, SLCO4A1, CLEC14A, SLC32A1, TRNP1, CD274, RFPL4B, LOXL1, IFNA1

Column: 12967_2024_5037_MOESM8_ESM.csv--factor
Genes (35): NR3C1, BHLHE40, STAT1, TEAD1, RARA, PBX3, E2F4, ELF1, ZNF680, GATA2, ETS1, MAFF, BMAL2, TFDP1, ESRRA, HIF1A, ZEB1, MEIS2, RUNX1, MLX, EPAS1, ETS2, BMAL1, FOXM1, YY1, E2F3, FOXK2, E2F1, SMAD3, TBX3, PRDM4, ZBTB33, MAX, XBP1, TGIF1
